Source: Rummagene, which extracts columns of genes from supplementary tables. Genes are given as human symbols even where the study used another organism, and not in the table's order.

Genes (6): VDR, STAT3, DEFB4A, SOCS3, CAMP, CYP27B1
Column: fcimb-11-669394.nxml--Gene
Caption: fragment in triplicate reactions for each gene. Sequences of q-PCR primers were listed in **Table 1**  Primers used for qPCRSTAT3SOCS3IL-32VDRCAMPCYP27B1DEFB4Aβ-actin

Paper: PMC8294188
